Paper: PMC2374709
Source: Rummagene, which extracts columns of genes from supplementary tables. Genes are given as human symbols even where the study used another organism, and not in the table's order.

Column: gb-2008-9-2-r34-S1.xls-Sheet1-Unnamed_4
Caption: Additional data file 1Human genomic regions in which the density (in a 300 kb sliding window) of human-zebrafish HCNEs (70% identity over 50 columns) surpassed 0.5% and putative target genes in 120 of these regions  Click here for file
Genes (90): DBX1, EBF1, MAB21L2, SOX21, TCF7L2, FEZF2, SOX2, DACH2, TOX, ESRRG, EMX2, ZIC4, SP5, EBF3, SHOX, PAX7, MECOM, RUNX1T1, SOX1, ZFHX3, BAZ2B, FOXP1, KLF17, NKX6-1, TSHZ2, PROX1, CASZ1, FOXA1, PITX2, MEIS2, BNC2, LHX9, ZFHX4, FOXG1, POU3F3, POU6F2, POU4F1, LMO1, MAB21L1, BCL11A, PAX2, ARX, SATB1, LMO3, TFAP2A, VAX1, ISL1, SALL1, DACH1, PRDM6, POU3F1, NFIX, NR5A2, LHX1, BHLHE22, NR2F2, SOX5, SOX6, FOXP4, BARHL1, OLIG3, ZNF503, PHOX2B, MNX1, GLI3, SHOX2, SOX14, GSC, PRDM16, FOXB1, ZBTB16, ZFPM2, TLE3, OTX1, FOXA2, OTP, NR4A2, SALL3, ZNF703, NR2F1, FOXP2, PBX1, NPAS3, ST18, ONECUT1, MEIS1, PTF1A, SP8, FOXD3, PAX6
